Paper: PMC9007892
Gene lists read by software from the paper's tables and supplementary files (Rummagene). Names were converted to human gene symbols, whatever the organism studied; row order is not kept.

Column: v1.xml-TABLE_4-Gene
Genes (6): AKAP9, CIRBP, CXCL10, MAGED2, RNASE4, SLC39A6
